Paper: PMC10800354
Source: Rummagene, which extracts columns of genes from supplementary tables. Genes are given as human symbols even where the study used another organism, and not in the table's order.

Column: 41368_2023_276_MOESM6_ESM.xlsx-Sheet1-Unnamed_1
Genes (59): POTEI, NAT10, MAST4, ANXA2, MYO1B, CLTC, CFL1, CENPF, FASN, ACTR3, SARS2, ALB, DCD, RAB43, MYH10, GSN, CHRAC1, IMPA1, SPTBN1, PRDX6, PRKDC, ARPC1B, KRT6A, PRSS3, GAPDH, VARS1, CYBB, BTRC, PLEC, S100A8, SLC25A5, HLA-B, ZSWIM6, ARPC2, H1-3, SLC25A3, STK10, CLPX, EEF1A1, DLST, KHDRBS3, DIRAS2, CSF2RB, DHCR7, H4C8, PKM, ARPC4-TTLL3, ATP5F1A, AUTS2, RNPS1, ARPC1A, ACTR2, PPP1R12C, TRIO, ACTB, KIF27, LYZ, DYNC1H1, LYPD1

Column: 41368_2023_276_MOESM6_ESM.xlsx-Sheet1-Unnamed_11
Genes (130): DYNC1H1, ACTR3, RPL6, PLEC, ALB, PKP1, PIP, DSG1, PRPF8, EIF4A1, HSP90AB1, DOLPP1, ARF4, PRKDC, PRDX6, UBR4, H2AC11, TPI1, PKM, FAM184B, SLC25A3, UBA52, SLC25A6, H1-5, DSP, WDR55, MYH14, CDIPT, HUWE1, SFXN1, SARS2, KRT6A, PRDX1, ACTR2, TJP1, RPS9, SAMD11, DBN1, RBMXL1, HM13, MACF1, RPL14, LRRC9, DIRAS2, H2BC5, L3MBTL2, EEF1A1, FLNA, ATP5F1A, HLA-DOB, IMPA1, DHX9, SPTAN1, GAPDH, KPLCE, HNRNPA2B1, VDAC2, RPL24, MYO1D, UTY, FAU, CTTN, RAB43, YWHAZ, ARPC5, S100A7, LYZ, DDX5, KIF27, HSPA1A, HNRNPC, MYH10, CSF2RB, HNRNPK, FLG2, H1-3, NNT, ACTBL2, RPL27A, NUMA1, ENO1, TMEM200C, ANXA2, DHCR7, CST3, SPTBN1, COPA, TMOD3, CFL1, CAPZA1, AHNAK, FASN, CCDC144A, TMEM33, IARS1, RECQL, RAN, NF1, MYO1B, KPRP, ANXA1, CAD, SLC2A1, CLTC, DLST, ASAP2, FLNB, ATP2A2, HNRNPU, LPCAT3, DERL1, ACTB, ARPC2, CHRAC1, ARPC4-TTLL3, PHB2, SNRNP200, SUPT16H, JUP, CORO1C, DHCR24, H4C8, RPS25, EEF1G, MYL6, HACD3, GCN1, EIF4G1, DCD, RPL11

Column: 41368_2023_276_MOESM6_ESM.xlsx-Sheet1-Unnamed_21
Genes (65): ACTN1, DLST, CLTC, ANXA1, ALB, LYZ, SLC2A1, KIF19, DCD, GAPDH, HNRNPU, GPR68, PRDX6, BLMH, KRT6A, DHCR7, FASN, ARPC1B, TXN, EEF1A1, ARPC1A, PLEC, S100A8, IMPA1, ARPC4-TTLL3, ACTR2, SPTBN1, ANXA2, SURF4, DYNC1H1, ERCC6L2, CLPX, ACTR3, SLC25A5, FLG2, ARPC2, ABCE1, CSF2RB, SPTAN1, ATP5F1A, DSG1, MYH10, FSTL1, NAT10, S100A7, KRT77, CASP14, POTEI, LYPD1, KPLCE, HNRNPC, PRKDC, CROCC2, ACTB, H4C8, AHNAK, KPRP, SLC25A3, ZSWIM6, GALC, DIRAS2, PHB2, SARS2, PKM, CSPG4

Column: 41368_2023_276_MOESM6_ESM.xlsx-Sheet2-Gene_Name
Genes (14): CYBB, RNPS1, VARS1, PPP1R12C, MAST4, AUTS2, KHDRBS3, PRSS3, CENPF, HLA-B, GSN, BTRC, TRIO, STK10

Column: 41368_2023_276_MOESM8_ESM.xlsx-Sheet1-Unnamed_1
Genes (1467): DISP2, GNB2, NPHP4, PGAM5, SEZ6L2, APOL1, MIDEAS, CLSTN3, RNF208, CCDC9B, ZNF219, SNX29, MARVELD1, CHTF18, ETNK2, PKMYT1, PLA2G15, CLN3, CDC14B, RNF213, PRXL2B, TMEM39B, RMND5B, CRTC1, IGSF3, HIVEP2, PLPP2, SLC25A39, ELK1, SHKBP1, IRF1, KDM2A, PDCD11, SPRED2, TIAM1, CDC42EP1, DLG5, BRD4, URB1, NLGN2, TGFBR2, PDCD7, CYBC1, DLG4, EHMT1, TRAPPC9, USP20, AMOTL2, ORAI1, SLC25A35, PPP1R10, CCDC120, SCAP, SLCO4A1, RNPEPL1, PLXNA1, FA2H, VGLL1, TMEM54, ARMCX4, FMNL1, NPY4R, GGT6, TTC31, MFSD6, WASHC1, CHID1, RBM15B, SLC15A1, CLPTM1L, FAAP100, AGAP1, EHBP1L1, MED22, ZNF488, SCRIB, SPATA20, NFKB2, AGPAT3, TMEM229B, RTN2, GNA12, FAM193A, MPP2, STAT6, ZZEF1, HCFC1, DGKZ, FRMD8, DNMT1, TMEM177, SH2B3, RIPOR1, AKT1S1, NGFR, WDR55, PTGFRN, MAVS, RNPEP, HDAC7, KDM3B, CEP131, TEPSIN, USP19, TTLL12, EMP2, ARHGDIA, CNNM4, ABHD15, HGH1, SLC67A1, VAC14, SRM, ANXA11, RNF26, PTPN1, MARK4, DHCR24, ETV4, PPRC1, TRIM47, GRIPAP1, PYGO2, VAMP2, PIK3CD, PEDS1, VSIR, SLC27A1, MANSC1, MOB3A, CLDN4, UBR4, NFS1, LPAR5, EHMT2, SEMA4F, CCND2, NYNRIN, SNN, XYLT2, RAF1, SLC25A4, TTLL4, TRIM8, TPP1, CDR2L, BOP1, PLOD1, EGLN1, MNT, FADS2, KDM2B, NR2F6, SLC35A4, FARP1, SOCS1, ZNF517, NDOR1, POLG, ABCC5, DGKQ, NSMF, TBC1D13, MCM2, CDCA5, CST3, ZNF503, TEP1, ARHGAP45, GCN1, THADA, ARHGAP8, LPCAT4, PARP10, CXCL16, DAG1, DCLRE1B, DHRS13, ANKRD13B, DDX11, PEX6, ZFTA, CCDC85C, CD276, XPO6, CTDSP2, UNK, ALAD, AQP3, ESRP2, HBEGF, PLPPR2, NECTIN2, INAFM1, RNF40, SAMD4B, TMEM63B, NDE1, QSOX1, NOLC1, TAF6, CTNS, RALGAPA2, DUSP5, DENND3, TRAP1, KXD1, LIF, GJD3, PSKH1, COASY, ACAD10, PPP1R15A, ERAP1, USP5, SLC52A1, MVP, GEMIN4, ZNF514, DGKD, RCC2, ARAP1, RNF10, THRA, NLRP3, FBRS, NUP93, FLII, TOP3A, PKN3, PDLIM2, RAB25, HSPA1A, C6orf47, ACTA2, RAB3D, F8A1, MYO18A, COL4A6, PDPR, SAMD10, NRM, FTO, ACACA, SULT2B1, BCL9, E2F2, INTS5, SAPCD2, PGAP6, SGSM3, CARD10, CORO1A, LOC102724159, DHX33, ZNF768, VPS26B, TIGD5, LTBP3, DAXX, CPT2, CASP2, EIF4EBP2, ULK2, CDC42EP2, HAS3, IMPDH1, BBS1, CNTNAP1, KLC2, RAD9A, SACK1A, SHROOM3, MED25, PLXND1, NFRKB, GALNT18, SPRYD3, PLBD2, PLEKHH3, STIM1, TLNRD1, PHLDA2, CDC42BPB, CRAMP1, ZBED4, ARHGAP23, LRRC45, CEP164, PIK3C2B, TRIM14, IPO9, MSN, CDK5R1, RPS6KA4, IQSEC1, RALGPS1, THBD, PLCH2, POLE, WASF1, CDH3, TMC6, CELSR1, TTLL5, SRRM2, S1PR2, SLC25A11, ZNF786, ADGRL1, SP2, WDR81, NAGLU, TNIP1, CDAN1, NFIX, CCDC24, CYFIP1, DBN1, MKNK2, MBTPS1, HGSNAT, NAT10, LRSAM1, ZDHHC16, ABL1, LPIN3, TMEM44, IRX2, CAD, AMOTL1, RASSF4, CCHCR1, NDRG1, PLOD3, KAT7, HIPK2, H2AX, HUWE1, HECTD3, UGGT1, TONSL, VAX1, NECTIN4, PTPA, HNRNPUL2, ZSWIM4, RHBDF1, MAP1S, RAB11FIP1, ACOX3, PDGFA, WBP11, GNA15, INCENP, XAB2, PCED1B, MYORG, CLPB, ATP13A2, ADCY9, TSPAN14, COL4A5, URGCP, INAFM2, NR1D1, DOCK6, CHCHD10, KIF1C, MIDN, HDGFL2, PLXNB2, RAVER1, TMEM161A, GPRC5A, TSPYL1, MAP4K2, CSNK2B, PEX26, ZFP36, TEDC2, PDLIM7, VEGFB, CHAMP1, TNFRSF10B, WWC3, RFX1, KANK2, TAF4, DUOX1, SLC45A3, ESPL1, AGAP2, FBXO46, VPS16, SOX9, LSR, HDAC10, BCL9L, MMACHC, SHC1, GAK, GPR107, PAN2, FIZ1, DHX37, MAST2, ABR, CTC1, ANKRD52, PIK3CB, PTPN18, ERBB2, SLC75A1, ABCC1, SYMPK, NOL4L, RUNX1, CTNND1, CTTN, CAMTA2, SPMIP1, PLCG2, ADAM8, SKI, TBC1D5, KAZN, PLK2, B3GNT4, ZC3HAV1, SMG9, C11orf24, CBX6, TPCN1, SEC14L4, PRKD2, NEURL1, WDR6, ALS2CL, PRPF19, ACVR1B, DHRS1, TRMT44, C3, TGFB1, AGAP3, CDC42BPG, KREMEN1, HSPA1B, NF2, EPN1, GMIP, MTMR4, LRRC37A3, CRABP2, PAK4, PER1, FKBP15, KRI1, ZDHHC5, RAB1B, CYB561D1, TNFRSF21, MINK1, MEGF8, HOXA3, PER3, BPTF, JARID2, FBXO17, ZNF76, RAB11FIP3, PRPF8, CAMSAP3, REEP4, PLEKHG5, ALDOA, TRIM55, MRPS27, CABIN1, SLC29A1, PYCR2, RABGGTA, TOR1B, ZMYM3, NISCH, PROSER1, CLDN9, JUP, APEX2, DNAJC11, WIZ, PHF2, KIF18B, TMEM259, ABLIM3, CLSTN1, PBXIP1, MALL, PRPF40B, DUS2, WDTC1, CSNK1G2, SSBP4, EPN3, HMGA1, DEXI, DMTN, PPP2R3B, PPARD, ZNF362, ZNF185, POLRMT, GPAA1, NT5DC3, EARS2, PAQR4, WDFY3, JAG2, STARD3, GGA3, MROH6, USP36, ACSL5, PLEC, PLTP, SNX33, KMT2B, REEP6, PRKX, RPTOR, TAB1, ACTN4, SEMA4A, FHIP1B, HERC2, NCAPD2, THEM6, MGAT5, MON1B, HCAR2, ADCY3, UBQLN4, WDR54, E2F1, SYTL1, IFT140, IPO13, HNRNPUL1, CCDC97, INTS1, NAXD, PRR14, UBAP2L, HIRA, MAZ, IRF6, RCCD1, PIGS, CCAR2, MARF1, PAF1, SLC12A7, TNFAIP2, SLC44A2, MAPK1IP1L, KRT13, SH3BP5L, NRARP, SLC20A2, SOX13, CLK2, MYH9, MTCL2, STK40, KRT86, SUN2, PACS2, CELF2, SEMA4B, CTDNEP1, CCER2, BCR, CHERP, ENTPD5, TNPO2, SLC26A11, CC2D1A, PNPO, DNAAF9, ZNF213, NBPF12, POM121, HCN3, PSMF1, CIT, BCAT2, RALGDS, R3HDM1, ZDHHC9, GEMIN5, PVR, CERK, SPEN, HLCS, NOL6, ABCA7, OSBPL10, ALKBH5, MRGPRX3, SIPA1L3, SELENON, ALPK3, TMEM200B, ALDH3B1, JUN, SLC19A1, ANAPC1, ZNF395, SNAPC4, LENG8, CD82, B4GALT3, AGPAT2, SYN3, AARS1, ZNF512B, ETV3, ARHGEF10L, CLCN6, ECE1, LDLR, ESYT1, MAPKAPK3, EP400, UBTF, INPP5B, RAB40C, ITGB5, LAMB2, EML2, ZFP36L1, CES2, MAP3K14, FOXO4, HTT, FBXL6, SBK1, HELZ2, DENND11, ELFN2, FOXRED2, DOCK9, TDRKH, CNKSR1, HYAL2, HYAL1, GFOD1, IGFBP3, NIBAN2, TM7SF2, MLLT6, TIMP2, PPM1F, CAMKK2, NOP56, CLCN4, SRRT, PTAFR, HOXB13, CUEDC1, SLC38A7, SCAF1, SMAP2, TRAF1, TAP2, ZBTB7A, HIRIP3, SMARCA4, UNC119B, ACTR1B, DCAF1, ZC3H4, ADAMTSL4, ODF2, RBM38, SAMD1, PRRC2A, SEMA3F, NALF2, NCKIPSD, APOL2, PELP1, CEP170B, DGLUCY, POMGNT2, CSNK1E, PLEKHA6, TKFC, SF3B3, ERGIC1, SZT2, GJB3, IPO4, RPAP1, MRPL4, GYS1, FBXO41, CCN2, SCAMP2, FAM168B, PFAS, MFN2, SREBF2, PLAGL2, TFAP2A, NOD1, GAS2L1, NSD2, MYC, PPL, ZNF532, PTPRF, FMNL3, RIN1, PIEZO1, REPIN1, INTS9, ENTREP3, OGG1, VPS39, DIDO1, ATN1, TAF1, CYP4V2, CANT1, TBC1D9B, LPCAT1, DYNC1H1, ACO2, DHX58, ZFTRAF1, TICAM1, KATNIP, MED12, AGRN, PPIP5K1, TRERF1, FCSK, PGAP2, TFAP4, PRMT2IP, RFTN1, LSS, SLC29A2, SLC25A23, MMP15, KRT18, HMGA2, ANO8, ZNF777, MLLT1, PTGR3, SCAMP5, NCAPD3, ZNF687, KRT80, ATG2A, UBA1, CENPB, FBLN1, SELENBP1, MAPKBP1, DZIP1, ZNF672, MLF2, ERRFI1, TRIM56, IQGAP3, INTS3, CCSER1, C1orf116, CDC25B, SEC61A1, TUBG2, RNF44, PLEKHA8, CAPN15, PTDSS2, NLRC5, SERPING1, ARHGEF17, SRGAP2, UBE3B, ANKH, SGSM2, COX10, CXCL1, CXCL3, POLR1A, ADAR, TRAK1, EVI5L, TRIM25, SLC16A13, TMEM109, LTBR, SLC4A11, GPR153, KAT6A, JMJD8, NSD1, DBNDD1, MAP2K3, TNFAIP3, MYO6, FGFR4, PHRF1, PANK4, VPS9D1, LGALS3BP, ZC3H3, TRAF7, MPI, TBC1D14, KRT19, ICOSLG, BRD2, DOHH, PITX1, MTOR, SORCS2, MDC1, FOXP4, RECQL4, MTCL1, MADD, NCCRP1, MOSPD3, EGR1, FXYD5, LMF2, MUC20, COL1A1, BDKRB2, SLC7A1, LZTS3, MAP2K7, PTPN23, RABL6, ZNF296, ALDH16A1, ARID1B, TIMELESS, DHFR2, GGT7, NOC4L, NCDN, ZFYVE27, SLC27A4, TADA2A, ENO2, HIP1, OAS3, GOT2, TCOF1, HLA-C, SLC11A1, DOC2A, SNX19, RIMS3, SLC38A10, NFIA, SLC37A2, RARG, CLTCL1, NXN, SRRM1, RANBP10, APOBEC3B, TRIM68, RNH1, TIPE1, RALGAPB, TRRAP, FERMT1, EXTL3, FKRP, METAP1D, ST14, ABCA2, SCARA3, SUOX, KLF13, PMPCA, FOS, SLC48A1, PIK3R2, SPNS1, LRP1, CCNK, COL4A1, NUP210, PLD3, FAM53C, GALNT12, P3H4, MEPCE, PPP1R13L, IKBKB, SPTBN2, XDH, PLEKHA7, TBC1D17, GAA, FAT1, PCDHGB4, EPHB2, ALG3, APLN, SHROOM1, IRAK1, CLDN7, ZNF335, LAMA5, BLCAP, CHD3, RBM33, PCED1A, PCNX3, HDAC6, VARS1, CSF3, ANKFY1, EHD1, ARID1A, RHBDF2, ZNF618, RGL2, POMT2, ARFGEF3, BRPF1, MICAL3, ATG4D, TRIM41, TBC1D2B, GRAMD4, ABHD14B, BDH1, DROSHA, CHAF1B, PCGF2, BBS2, GANAB, BRD3OS, CCND1, MTSS1, LTBP4, URB2, YLPM1, GRHL2, SUFU, SMG5, RMI2, KLF10, MRM1, GPATCH8, PPP1R16A, RUVBL1, NPDC1, TNPO3, TSPYL4, TMEM250, ANGEL1, TMEM185B, DENND4B, CBARP, MEF2D, FHIP1A, SSBP3, MOV10, DPAGT1, RETREG3, GSE1, WDR77, AP1B1, CHD8, ARHGAP17, PIGV, MAP3K10, VPS52, MYO5B, FRMD4A, MAFF, IRF2BP2, SMAD3, NLRX1, SIPA1, PAQR7, CTF1, TRIM16, CELSR2, AFDN, RBM14, PABIR2, EGLN3, SVIL, ARHGEF11, TGIF2, GSDMA, SH3TC2, TMEM63A, GTF3C1, SMC1A, MELTF, SPG11, BSG, KCNAB2, FASN, PLD2, ABCB9, ALDH1A3, IDS, SECTM1, KHSRP, SRCAP, SPHK2, RAI1, DUSP4, NUP188, B4GALT2, VASH1, WIPF2, DZIP1L, MDM2, RNF123, GPI, BCAM, PPIL2, PXMP4, ARHGAP27, SOX15, C1QTNF1, FAM20B, ARMH3, TMEM184B, VWA1, ZNF70, MTMR14, ENC1, CD81, RREB1, PTPRA, ZC3H18, CNOT12, AP1G2, MYO1C, VPS13D, FAM222B, DPH2, B3GNT3, CMTM4, FANCD2, HSF1, NOTCH1, CPSF1, IL17RA, IER2, TMEM131, PRRC2B, ZNF317, CEP104, FAM53B, UBALD1, CFLAR, MPRIP, TYK2, ABHD17C, CHTF8, TCTN2, PRR7, CLMN, CAPNS1, SLC20A1, ADISSP, ARRDC1, UNC13B, TOR4A, MIEF1, ZNF316, NAGA, CDYL2, SLC8B1, E2F8, MANEAL, EPN2, LRP5, GLB1, TLE3, SFPQ, TMEM129, WWC1, MCIDAS, USP24, KIAA1671, SHISA5, FAT2, ALDH1B1, ESPN, KAT6B, POLR2A, PTGES, RHBDD1, IGF2R, ADGRA3, TCIRG1, SBF1, NOC2L, PIGO, CDK5RAP3, NECTIN1, TNRC18, CDK10, SPATA2, FAM234A, KDM5C, ADAM15, SCAF4, SLC5A6, UBE2O, AP1M1, SLC35H1, TMUB1, ATF6B, NBEAL2, OSR2, EMP1, DNMBP, IL1RN, IFRD2, HR, TELO2, ALAS1, NEK4, EFHD2, SMPD4, PISD, PRSS8, DTX3, PKN1, SPRY4, STRADA, CDCP1, ARF6, GNL3L, MLXIP, SLCO3A1, ELF3, LIMD1, GRIN2D, LRATD1, REXO1, PHF8, LRRC8A, PIGT, FBXL19, RUSF1, OBSL1, HDAC4, LRATD2, FAM43A, P2RY2, NHERF2, KLHL29, HECTD4, GRHL3, LHX1, CALM3, TTI1, OGDH, MSL1, RAC2, POM121C, STT3A, SPOUT1, MMS19, SH2B1, PITPNM1, ZBTB45, TSKU, NOTCH3, GBF1, TPCN2, PFKL, IER5, KCTD13, ZNF274, RHPN1, TRIM44, AKT2, KIAA0319L, DUS1L, ACADVL, ACTB, RBSN, FGFR3, NACC1, PRKDC, SLC16A3, MCM3AP, HERC1, SLC41A1, PANX2, SCAMP3, PYCR3, MTR, EML3, POLR1B, CA2, POFUT1, ERC1, POLD2, KEAP1, DUSP6, CD14, ARAP3, STXBP1, PKD1, TGFBRAP1, ZNRF3, SH2B2, TCF20, CAPN1, NALCN, ITGA3, PHLDA1, MAN2C1, IDH2, ANKRD9, SLC52A2, LRFN4, SMARCD2, KLK10, BCKDK, UNC93B1, TBCD, RFNG, CORO2B, PPP1R37, ANKRD33B, CS, TBC1D16, SCAMP4, USB1, CLUH, LASP1, IKBKE, ANKRD11, CCNF, PLCB3, KBTBD11, PLEKHG2, SMARCC2, SLX4, CYP2S1, XRCC3, ATXN7L3, ENTPD6, OPLAH, MED16, R3HDM2, TIMM23B, DGAT1, RAP1GAP2, EHD2, ARID3A, ASXL1, TCF3, ENG, LYPD5, KRT4, SPPL3, AGMAT, CYP1A1, SCLY, PITPNM2, BCL3, TGM2, ATXN2L, CBX7, CD177, TGFA, SUPT5H, LLGL1, ERCC2, EPHA2, STK11, MYBBP1A, SLC25A22, MLEC, DNAAF5, USP40, AARS2, KDELR1, MYH10, YIPF3, ANKRD34A, ZBTB4, CITED2, FHIP2B, C2CD2, ZNF384, RRP12, MAP3K11, IL17RD, CDH1, TP53BP2, MTSS2, RTKN, ZNF646, FSCN1, MAP3K6, ABCB8, LRP10, SACK1H, DOLK, TAPBP, FYCO1, TPRN, ARTN, PML, CTSD, PPDPF, BRPF3, EXOC3L4, FJX1, DENND1A, GRK2, CHMP1A, CROCC, EIF4G1, SNRNP70, COL8A1, BRAT1, SLC12A9, GRN, ZDHHC8, COQ8A, ATG13, MYH14, KIDINS220, FTSJ3, SSH1, TOP3B, ZC3H12A, MARK2, CPNE2, CRKL, PROM2, BLTP2, UVRAG, AGO1, WASF2, LETM1, MEN1, SLC23A2, COLGALT1, ANAPC2, CALHM2, KCTD7, STIMATE, TIMP1, ZBTB47, KREMEN2, PPP1R9B, COTL1, MS4A4E, C2CD3, TM9SF4, NDST2, WWP2, IRF2BPL, COG7, GBA2, RIPK4, SYNPO, IL17RE, JRK, PI4KA, CNPPD1, GLG1, CSNK1D, MDH2, CHAF1A, TENT4A, NPRL3, ZNF74, CITED4, CD99, SBNO2, SPINT1, FOSL1, H2BC21, MAP2, FLYWCH1, FBXW5, TAF1C, NFYA, SRC, MORC2, TLN1, KCTD18, ATP11A, FLNC, POLA2, SETD1A, CHRNB1, BHLHE41, TECR, ADCY7, KHK, EMC1, TNK2, ZC3H7B, AGPAT1, RNF227, SLC25A10, PPME1, NCLN, ZEB2, ZSWIM1, DCAKD, RPRD2, EPB41L1, ADCY6, PKP4, CKMT2, SORL1, METTL27, HSPB1, MBOAT7, RGL3, CARD11, SLC46A1, TRIM35, SLC9A1, PRR12, TWNK, ATP2B4, BTBD2, DOT1L, CDK12, TTYH3, N4BP3, B4GALNT3, TMBIM1, IL4R, AGPAT4, PIP4K2B, CDCA7, INO80, TMEM94, HS6ST1, SLC7A5, HES4, SOWAHB, ZNF589

Column: 41368_2023_276_MOESM10_ESM.xlsx-Sheet1-Table_S5_related_to_Figure_6
Genes (619): PGS1, NOLC1, PLEKHA7, CANX, MAPK8IP1, GRPR, SLX1A, ACP5, TGOLN2, KRT76, MPDU1, SYTL1, CLCN3, HMOX1, C1RL, ZDHHC7, CD151, JAGN1, TMBIM1, REEP2, PROM2, CX3CR1, CYB5B, PTDSS1, NOS2, TMEM147, NDUFS4, SLC16A1, MRPL32, KRT5, GINM1, PLAU, LEMD2, KRT10, ALDH1L2, TFRC, HLA-B, BCKDHB, SLC25A36, FAAP24, BTN2A1, PLCD3, PLXNB3, EGFR, CST3, CCNL1, SQLE, MYO1D, PPP1CC, PI4K2A, MGAT1, ABHD2, TMX4, MYORG, JPH2, KDELR2, L1CAM, ERLEC1, PRRG1, TK2, TMCC3, NSDHL, PRXL2A, ETV4, CCDC90B, TADA2A, RRAS, GPC1, FIS1, RAB5B, CHCHD4, PHYH, STX8, ABAT, ZNF30, GPR87, ITIH2, APOE, ZNF771, CLCN6, SLC25A20, ATP11A, SSR2, MASP1, PLEC, KRT13, TNNI3K, STARD3NL, ZDHHC13, CBARP, CYBC1, CLIC3, ABHD13, PTPN18, TAP1, FAM241B, SDC4, ALDH5A1, AURKB, KNDC1, SHF, DNAH11, COX6B2, CRP, TTC34, TM9SF2, PLXNB1, EEIG2, ITM2B, ETFRF1, RAP2B, INPP5D, RAB15, HINT2, NCOA4, HYI, H3-3A, NTMT2, GNB2, ZNF480, RAB10, PRP4K, SLC16A3, FCRL5, GDPD3, HSDL1, MCM9, DPAGT1, GHITM, LEPROT, TSPAN6, ACTR3B, AREG, SCARB2, AGPAT5, SYVN1, SIRT1, RPUSD4, CDH1, GBA1, NDUFA3, MELTF, DMWD, SRPX2, LGALS3BP, TRPM4, NEURL4, TOR1AIP2, ARL8A, ISOC2, ARFRP1, PNPLA6, POC1B-GALNT4, TACSTD2, AGPAT3, C4A, FYRD1, KAT14, RP1L1, ADIPOR2, CSGALNACT2, GALNT14, SLC35F6, MANSC1, KRT1, LMBRD1, LAMP2, BPHL, PRRG4, ANKRA2, FAM3A, APOC3, AP3M2, EDNRA, PDGFC, DENND1A, CLK4, PLGRKT, ATP6AP1, MUC1, DGLUCY, SLC33A1, TMEM214, FAABTP, SNX7, NIPSNAP3A, GNG12, LIMK1, MAS1L, TSPAN1, PCNX1, TMEM97, FAM178B, KRT16, IGFBP6, EMC10, CAPS2, FUCA1, LAMB2, ARMCX6, HIGD2A, STX11, LRRTM2, SLC35A2, ITIH6, P4HTM, UQCC2, ATP2B4, MANEA, CIB4, S100A10, KRT19, TMED7-TICAM2, SEC61A1, DPY19L1, ORMDL2, ARSB, PREX2, OSTC, TMEM106C, RTN4, SDCBP, RAP1A, H3C1, MANEAL, TSPAN31, METTL9, KRT14, PPIG, SURF1, GRIA1, ZRANB1, EPB41L1, CFAP300, LZTS3, TPTE2, FGFBP1, RGPD3, CDH13, TUBGCP6, MSRB2, TMEM70, MTRES1, SLC1A4, HMGCL, MFAP3, ALCAM, FAM177A1, MAN1B1, PDIA5, LY75, SLC27A4, CTHRC1, COX7B, HM13, DPF2, TMEM40, SPARC, IDH2, TAX1BP1, SH3BP5, GUK1, TPRG1L, S100P, ARL10, IL10RB, HSD17B12, CAV2, GALNS, RRP15, LSS, SDF4, REEP5, CMAS, EMC3, PYURF, HLA-E, CKMT1A, ECI1, VWA5A, RP2, AURKAIP1, GRIN2D, HLA-C, FDFT1, BCL2L1, NEDD4L, COL11A1, SEMA6D, GALNT10, DNPEP, OGDHL, CABP2, RAP1B, TSPO, SOD2, SCCPDH, FUT3, FMC1, FMR1, CXCL16, SCAMP4, MTCH2, KRT23, KRT15, DHRS3, ARL6IP5, BCL2L13, SLC2A1, PTGS2, DNAJC19, PRSS21, ARL6IP4, TMTC2, PPTC7, RBM25, ADGRF4, TMEM11, PTGR3, RNF13, ABHD17A, ACSF3, SCPEP1, TUBGCP4, TRIM29, JTB, GAR1, PBXIP1, LDAH, ATP5MK, MED21, OLR1, SRD5A3, ITPRIPL1, APOA1, HPX, TUBB8, CTSB, CTSE, MTFR1L, F10, MMP1, DHRS1, LAPTM4B, SCARB1, CHAD, PAFAH2, P4HA2, ATL1, SPINT2, NDUFB1, CDK18, B2M, GPR162, ZFP28, JUN, ANO10, FBLN1, MICU1, RNF168, IL6ST, NDFIP1, TRIQK, RNF167, MYL4, RCN1, LAMTOR3, SPPL2B, HAUS3, NDUFB7, SRPRB, LCA5, PPP1R26, PMFBP1, SLC15A4, GC, NEB, ENDOG, STC1, TMEM106B, MRC1, APOBEC3B, TRIM36, DECR1, INS, NOX5, ARF6, MCTP2, RAB22A, CD40, BEND4, ZNF750, CHLSN, TFB1M, CYP51A1, HLA-F, SS18L1, C4BPA, RETREG2, KRT6B, GGT6, CYB5R1, EPHX1, ZNF282, OMA1, TNFRSF12A, RAB6A, DEGS1, SELENOI, SIDT2, APP, APOLD1, CDKN2A, RP1, SIGMAR1, CLDN7, TPBG, CEP250, DDRGK1, VKORC1L1, CNTN5, TMEM59, MGST3, PSEN1, ASPG, HSPG2, SLC25A3, SLC25A1, ZNF174, RETREG3, ZNF469, MRPL51, TMEM120A, HERPUD2, ABCB8, TRIM22, TMEM109, TLCD3A, PINLYP, MFGE8, LNPK, FAM89B, SHB, MMAB, SPZ1, TRIM13, TMED4, SLC7A6, FBXO41, RRAGC, MOS, MME, ASAH1, S100A14, HMGCR, TMBIM6, TIMP1, HNRNPC, OR5T2, GPLD1, NOS1, RAB3D, GJB3, ZNF841, SPRR1B, TMEM9B, AK4, KRT8, LACTB, EPHB4, FAM162A, RBM3, MRPL33, RAB4B, PIGH, SNX11, HSD17B7, C3, SMIM13, CYSTM1, F8, CRELD1, TERB2, RBP3, HBB, GSTA4, HSD17B10, ACOT4, FGFR2, CD58, OAT, CERS2, RALA, CDC50A, TMEM138, CBR4, TMEM201, MED9, GOLM2, SCD, PCDH11X, BORCS8, CD9, FBP2, ITM2C, MTTP, CD63, BCO2, SLC25A4, ZNF205, ITGAV, PGRMC2, CLN3, ACOX3, SMPDL3B, SOX6, ICAM1, TIMM50, KDM1B, LOXL2, KRT4, TMEM115, SCD5, PCDHB7, LRMDA, RAB32, RHOF, RAP2A, CLSTN3, ACSL1, TIMM22, TMEM186, SOST, SYNPO, CTSL, TLR3, LCN2, MSMO1, ART4, SERINC3, PTTG1IP, SC5D, GRN, TTC23L, STK36, AGTRAP, ATP5MF, GDPD1, CD59, SCYL3, FBF1, EBP, THBS2, SLC1A3, ICOSLG, TAP2, CWC15, CMTM4, ACSL5, CCDC88A, ACVR1, ERLIN2, LRRC49, RFX7, KRT17, CCDC183, MRPL54, NID1, NDUFAB1, PRNP, SPHKAP, SLC23A2, RAC2, MLEC, KRT6A, LRP8, EPC1, GNA15, PCK2, CD14, TMEM35B, ADGRG1, NDUFB2, ERVMER34-1, GCNT1, TMEM222, DHCR24, TOR2A, LITAF, GCSH, SPRR3, ABHD16A, SLC75A1, DHRS13, SLC30A7, SOAT1, MPZL2, FHAD1, TST, SEC11A, WFS1, CPT1A, SDHAF2, RALB, DNAJB2, ARL8B, NDEL1, LRRC8D, ZBED8, PKP1, SLC18A3, SLC44A2, PSAP, SLC44A1, SQOR, PPM1J, DHCR7, GPT2, PLG
